Paper: PMC8548640
Source: Rummagene, which extracts columns of genes from supplementary tables. Genes are given as human symbols even where the study used another organism, and not in the table's order.

Column: Table_2.XLSX-Sheet1-Unnamed_1
Caption: the studies with drug-treated participants while 117 belonged to the studies with drug-naive participants (**Supplementary Table 2**)  Click here for additional data file
Genes (109): ACO1, ACOT7, ADAM28, ADSS2, AGO2, AKR1B1, AKT1, APOBEC3B, APOBEC3G, ARAF, ARF1, ARHGAP45, ARRDC5, ATIC, ATM, ATXN3, BRCA1, CARD11, CBLB, CCDC134, CCR7, CD6, CD81, CDK12, CHI3L1, CLC, CMTM5, CPQ, CTBP1, CTNNA1, CXCL1, CYC1, DDX19A, DDX39B, DEFA4, DENND1A, DIDO1, DKC1, EIF2D, ELP3, EVL, GAR1, GDI2, GM2A, GOT2, GTPBP3, H2AC6, HERPUD1, HNRNPC, HOXA13, IL18BP, IMP3, IRAK4, LIME1, LPAR5, MAGED1, MAP4K1, MCM3, MEF2D, MSL1, NCALD, NELFCD, NKG7, NRDC, NUP133, PARP1, PEDS1, PI3, PIK3R3, POLR3H, RAB11FIP3, RBM14, RGS18, RNPS1, RPRD1A, RUNX3, S100A12, S100A9, SBK1, SIAH2, SIGIRR, SLAMF6, SMARCA5, SMARCAL1, SMNDC1, SNU13, SPATA31D1, SPECC1L, SPON1, SRPK1, SULT1A1, THEM6, TIPARP, TMEM203, TOX, TSFM, TSR2, UBD, UBE2K, UQCC6, USP2, VAMP5, WNK4, YARS1, YTHDF1, ZBTB4, ZC3HC1, ZIC2, ZNF142

Column: Table_2.XLSX-Sheet1-Unnamed_3
Caption: the studies with drug-treated participants while 117 belonged to the studies with drug-naive participants (**Supplementary Table 2**)  Click here for additional data file
Genes (117): ACKR1, ACP2, AKT1, ALDH3A1, ALDH4A1, ATP2B3, BBS5, BRCA1, C16orf46, CA12, CCDC134, CCDC184, CCKAR, CCL26, CCNE1, CFAP68, CFAP77, CHGA, CHRNB2, CINP, CLTRN, CNGB3, CSTPP1, CTLA4, CUL4B, DAAM2, DAO, DAOA, DEFB135, DGCR6, DISC1, ECM1, EIF2D, EIF4G1, ENTPD3, EPPIN, ERAS, ERVFRD-1, EYA2, FAM110B, FGA, GAGE10, GJB5, GPT2, GTF2H1, HCFC2, HOXD11, IFNLR1, IL36R, INSL3, IQCF6, KIF23, L1CAM, LCE2D, LDB1, LIPH, MAL, MAL2, METAP1D, MMP9, MYBPC1, MYL3, MYO1C, NAF1, NAT1, NEUROG1, NKAIN4, NLN, NPAP1, NRG1, NTF3, NUP188, ODF4, OPRL1, OSGIN1, P4HA3, PAICS, PGRMC1, PNCK, PNMA2, POM121L12, POU6F2, PRICKLE2, PRKAB2, PRODH, RASSF6, RFPL4B, RNF186, RPL10L, RPS25, RXRA, SALL1, SARDH, SATB2, SCAP, SH3RF2, SLC18A1, SLC2A3, SLC45A1, SLC5A2, SLC5A4, SLC6A2, SMIM9, SPATC1L, TAFA2, TGFA, TKTL1, TOX, TSPAN16, UBAP2L, UBD, UGT2B4, USP9Y, XAGE3, ZIC2, ZNF74, ZP2
